Paper: PMC7768550
Source: Rummagene, which extracts columns of genes from supplementary tables. Genes are given as human symbols even where the study used another organism, and not in the table's order.

Column: v1.xml-Table_5-Unnamed_0
Genes (5): CXCL10, CXCL9, IL5, IL6, IL7
